Source: Rummagene, which extracts columns of genes from supplementary tables. Genes are given as human symbols even where the study used another organism, and not in the table's order.

Genes (13): CD70, LTA, LTB, TNF, TNFSF10, TNFSF11, TNFSF12, TNFSF13, TNFSF13B, TNFSF14, TNFSF15, TNFSF4, TNFSF9
Column: pbio.3002566.s010.xlsx-Figure_7C-Unnamed_0

Genes (7): TLR2, TLR3, TLR4, TLR5, TLR7, TLR8, TLR9
Column: pbio.3002566.s010.xlsx-Figure_8C-Unnamed_0

Genes (106): C3, C5, CASP1, CASP3, CCL2, CD70, COL11A2, COL12A1, COL13A1, COL15A1, COL16A1, COL17A1, COL18A1, COL1A1, COL1A2, COL2A1, COL4A1, COL4A2, COL4A3, COL4A4, COL4A5, COL4A6, COL5A1, COL5A2, COL6A1, COL6A2, COL6A3, COL7A1, COL8A1, COL8A2, COL9A2, COL9A3, CXCL10, CXCL8, CXCR4, HLA-DRB1, HMGCR, IFNAR1, IFNAR2, IFNGR1, IFNGR2, IL15, IL17C, IL18, IL1A, IL1B, IL1R1, IL1RAP, IL1RN, IL23A, IL36R, IL6, IL6R, JAK1, JAK2, LTA, MAPK1, MAPK10, MAPK11, MAPK12, MAPK13, MAPK14, MAPK3, MAPK7, MAPK8, MAPK9, MYC, MYD88, NFKB1, NGFR, NLRP3, NOD2, NOS2, PGF, RIGI, RIPK1, RIPK3, RYR1, SLC2A1, SLC2A4, STAT3, STING1, SYK, TBK1, TGFB1, TGFB2, TGFB3, TLR1, TLR2, TLR3, TLR4, TLR5, TLR7, TNF, TNFRSF10B, TNFRSF1A, TNFRSF1B, TNFSF10, TNFSF11, TNFSF12, TNFSF13, TNFSF13B, TNFSF14, VEGFA, VEGFB, VEGFC
Column: pbio.3002566.s010.xlsx-Figure_S7-Unnamed_0

Paper: PMC11037538
